Source: Rummagene, which extracts columns of genes from supplementary tables. Genes are given as human symbols even where the study used another organism, and not in the table's order.

Genes (238): CELF2, CHD1L, SPTB, CTSS, PFN2, DPF3, ANK2, PTEN, TRIM29, POGZ, PROX1, SLC25A4, TENT2, NFIB, NLRP1, LMO7, UBR1, SZRD1, OR7G3, NOVA1, RNF103, OR5P2, NEO1, RAD50, THRA, UBE4B, TENM4, KLF11, ELFN1, POGLUT1, SNTG2, TMC2, RCOR3, MEIS2, ALOXE3, C19orf25, STX4, PADI1, KLLN, CDAN1, TMEM156, LRRIQ1, ZNF568, MED13, HNRNPR, CABIN1, SPTBN5, SLCO3A1, TUBA1B, NUDT9, PAPPA, MAGEB16, CHD4, ARCN1, DPYD, PGK2, TNRC6A, KDM3B, ICE1, SHISAL2A, AGER, ELF4, SREK1, DGKZ, SLC22A12, KRT81, SMARCA5, NEDD1, AP1B1, ARID4B, TIGIT, ARID3A, LUZP1, NPTX1, MYL6, ABCC9, TMEM217, ARRDC4, ZXDA, DGKD, BRD1, VIL1, DYNC1I1, HECTD1, ZC3H12C, TCHH, FHL1, UGT2A2, C6orf141, REXO4, HRNR, SF1, SEH1L, ATXN7L2, PHF3, CHD6, MYL12A, HAPSTR1, ATP8B2, TMPRSS13, PHGDH, SLC12A1, CACNA1B, NAIP, COL11A1, ADAM22, MYT1, SORCS1, NODAL, FLG, OR51M1, HIC1, GRID2IP, ANK3, MSANTD2, BRINP3, ARHGEF28, TNR, ZFYVE9, ZMYM2, CDK8, FBXO22, YLPM1, PPID, BCLAF1, TPCN2, PHF12, BLTP1, MAML1, NAV3, CDH11, TAS2R14, NSD1, USP34, CRACDL, MBP, RHBDL2, SRPRA, BCOR, FAM120AOS, OR52K1, PRLHR, GUCY2C, SLC8B1, ANKRD35, ADGRB2, CSMD1, CD44, TCEANC2, CRB1, GRIA4, RYR3, NCOR1, PWWP3B, ADORA2B, NPR3, NFE2L1, ADRA1B, VPS52, HNRNPH2, ZXDB, ACSBG1, TDRD15, KAT6B, NCOA6, SEC14L4, LUC7L3, MKNK2, DMBX1, RP1, HUWE1, NALF2, TGFB3, MYO3B, GORAB, UST, CASZ1, FRYL, LRP6, FAM186A, ADGRV1, FLG2, MMP24, BBS10, SLC1A6, GRIN2A, CRYAA, TP53, GPR26, DCP2, PDE3A, RPTN, NELFA, OR52E6, COQ8A, SYT6, IGDCC3, CCSER2, ZSWIM6, CRIM1, NFE2, TM4SF20, DISP3, SH3BP4, B3GNT5, MSL1, IRS4, PRPF3, AMBRA1, CHID1, ZFP91, BTBD7, KDM6B, DNM3, DENND5B, KDM6A, AGFG2, LAMA1, AHNAK2, NRN1, WTAP, AXDND1, MIER1, SDK1, ZFHX3, COP1, POF1B, FMN2, FBXO38, PKD2L1, SHC1, KRTAP4-5, FAM194C, SH3RF2, OSBPL1A, HMGB2, SHH, VPS13D
Column: 41467_2018_7406_MOESM10_ESM.xlsx-sheet_1-Unnamed_4
Caption: Supplementary Data 8

Genes (14): GPC4, PLA2G3, MYO9B, KIF11, SCARB2, PLEKHG5, CEP78, SLC35H1, HIVEP3, ALPK2, BBS1, ZSCAN5B, BICRA, CDH20
Column: 41467_2018_7406_MOESM8_ESM.xlsx-De_novo_supp_table_with_coverag-Unnamed_4; 41467_2018_7406_MOESM8_ESM.xlsx-targeted_seq-Unnamed_4
Caption: Supplementary Data 6

Genes (115): TIGIT, LRRD1, AGFG2, PPL, ANK2, TAS2R14, CIITA, IRS4, TTN, IGDCC3, TAS2R46, NRG1, RHBDL2, RP1, HUWE1, CRACDL, NFE2L1, CTSS, ELF4, OPA1, GPR26, MSANTD2, CDC27, SLC25A4, PFN2, AGER, CHD7, RAD50, NWD1, MAML1, HRNR, SYNE1, PADI1, ADGRV1, STX4, SEH1L, EIF3M, VWA2, HABP2, GPR83, SYT6, URI1, REXO4, RYR3, HYDIN, KCNH7, ARID3A, IL24, CHD4, CHID1, POGLUT1, ATP8B2, DENND5B, KLLN, LRRIQ1, ZXDB, CABIN1, MUC6, TDRD15, DCAF13, KRTAP19-1, ARRDC4, DISP3, ZP2, TRPM8, PCDHGA10, MAGEB16, GPRASP1, USH2A, OR7G3, PARP14, ARPC2, NADK, TTI2, CFAP69, C6orf141, COL11A1, KLHL13, C10orf71, BCOR, NPTX1, PHF3, NUDT9, CHAT, ADD2, MYL12A, CHD5, XKR6, SLC1A6, LUC7L3, DCP2, SH3BP4, TP53, ZC3H12C, ZNF614, PHACTR4, TMEM156, ZFP64, MACF1, STAB1, PAPPA2, GRID2IP, SKP2, COQ8A, CAGE1, NEO1, NPR3, GAD1, WDFY4, DMXL1, FRYL, SLC39A10, C19orf25, BCLAF1, SPTB
Column: 41467_2018_7406_MOESM4_ESM.xlsx-PIM001-P_patient_tumor-Gene
Caption: Supplementary Data 2

Genes (107): CRACDL, ALOXE3, ATP8B2, NFE2L1, AXDND1, SYTL4, SYT6, CHID1, ELF4, SRRD, RHBDL2, RELA, IGDCC3, AGER, ADAMTS9, SDK1, TEX13A, DMBX1, ADAM22, KMT2C, MYL12A, LRRIQ1, SLC25A4, TAS2R46, COQ8A, REXO4, ZC3H12C, MAML1, SPTB, RYR3, C6orf141, ANK2, DENND5B, TDRD15, MAGEB16, CABIN1, CFAP126, GRIN2A, BCLAF1, GPR26, ANTXR1, NEO1, GAD1, STX4, ST18, DISP3, TAF1, TENM4, CHD4, FBXO38, KCNH7, PADI1, ADGRV1, SYNE1, SLC1A6, DCP2, MYO3B, KLLN, SREK1, HUWE1, NPTX1, BMP10, OR51M1, MUC6, SMURF1, ZP2, ZXDB, AKIRIN2, TMEM156, HRNR, ARRDC4, GRID2IP, LUC7L3, ARID3A, GUCY2C, IRS4, HMGN5, OR7G3, SH3RF2, RP1, NUDT9, CTSS, BCOR, SH3BP4, PABPC1, POGLUT1, TP53, TIGIT, FRYL, CDC27, CHD1L, FAM194C, TAS2R14, ATMIN, PHF3, NPR3, NAIP, PAPPA, RAD50, FLG2, TANC2, C19orf25, COL11A1, PFN2, ADAM29, AGFG2, PCDHA5
Column: 41467_2018_7406_MOESM4_ESM.xlsx-PIM001-P_P1_PDX-Gene
Caption: Supplementary Data 2

Genes (89): CABIN1, LUC7L3, MYL12A, TDRD15, HRNR, TIGIT, SLC25A4, IRS4, ADAM22, MUC6, TMEM156, CHD1L, DISP3, ATP8B2, FRYL, RHBDL2, PFN2, NFE2L1, CHID1, SH3RF2, NPTX1, NPR3, GRIN2A, RYR3, DMBX1, GDAP1L1, HYDIN, CFAP126, ALOXE3, DENND5B, MAML1, OR51M1, CTSS, COQ8A, GPR26, SYT6, SPATA2L, CHD4, NAIP, IGDCC3, NUDT9, TAS2R14, ARRDC4, KMT2C, SH3BP4, BCOR, KLLN, TENM4, ADGRV1, ZXDB, REXO4, HUWE1, NEO1, MYO3B, ELF4, MAGEB16, C19orf25, SLC1A6, CDC27, SSC4D, GRID2IP, TAS2R46, SPTB, RP1, STX4, COL11A1, GAD1, PHF3, C6orf141, TP53, ZC3H12C, BCLAF1, GOSR1, PADI1, PDE3A, RAD50, ARID3A, AGFG2, LRRIQ1, SDK1, ANK2, DCP2, OR7G3, AGER, POGLUT1, FAM194C, SREK1, CRACDL, FLG2
Column: 41467_2018_7406_MOESM4_ESM.xlsx-PIM001-P_P3_PDX-Gene
Caption: Supplementary Data 2

Genes (142): FBLN2, SDK1, CSF3R, ICE1, ARRDC4, TP53, PARP16, CACNA1B, RHBDL2, TENM4, FMN2, DGKD, ANK2, LUC7L3, NFE2L1, IGDCC3, TMEM217, LAMA1, NAV3, ANKRD9, GRID2IP, FRYL, DMBX1, DGKZ, SLCO3A1, PADI1, MKNK2, ELF4, ADGRV1, OR7G3, FLG, HUWE1, SHC1, PABPC1, ELFN1, KLLN, CHD1L, ADAM22, HECW1, PFN2, FLG2, ARID3A, SLC25A4, COL11A1, SEC14L4, ZC3H12C, DAB2IP, PRPF3, RAD50, ALOXE3, FAM194C, CHD4, SPTB, CSMD1, OR51M1, TCHH, COQ8A, SRRD, MAGEB16, TPCN2, PHF3, SH3RF2, MAML1, TMC2, REXO4, AXDND1, HYDIN, MMP24, UBE4B, CRIM1, POGZ, KRTAP4-5, SH3BP4, ADGRB2, TDRD15, CADPS, CABIN1, ATP8B2, TCEANC2, CRACDL, ZXDB, LMO7, DENND5B, SLC1A6, CTSS, CHID1, PLEKHG2, C19orf25, BBS10, SNTG2, MSANTD2, ZSWIM6, AGER, GUCY2C, AGFG2, TMEM156, DISP3, NAIP, DNM3, LRRIQ1, C6orf141, SLC22A12, NPTX1, TIGIT, SYT6, ADORA2B, HRNR, BCOR, NFE2, GBP7, RP1, DCP2, TAS2R14, SLC8B1, MYL12A, POGLUT1, PWWP3B, SOS2, SREK1, CSPG4, NUDT9, STX4, RYR3, MYT1, PGK2, NEO1, GSTM1, RPTN, NPR3, ZXDA, IRS4, KRT81, GORAB, GPR26, MYO3B, BRWD3, PAPPA, PDE3A, GRIN2A, BCLAF1, ARMCX5, B3GNT5
Column: 41467_2018_7406_MOESM4_ESM.xlsx-mouse_3_-_MFP-Gene
Caption: Supplementary Data 2

Genes (131): SH3BP4, MYL6, GRID2IP, PREX2, TAS2R14, CDK8, CHD4, N4BP2L2, CDH11, SEC14L4, NFE2L1, EPPK1, BCOR, DPYS, KRTAP29-1, MAML1, C6orf141, COQ8A, IGDCC3, MYL12A, TDRD15, AGFG2, CSMD1, ANK2, ZXDA, ADGRV1, TTC3, PPP2R3A, POGLUT1, DMBX1, NEO1, ANKRD35, ARID3A, ARRDC4, RAD50, OR51M1, ZXDB, LRRIQ1, HYDIN, MYO3B, ATP8B2, SPTB, MYT1, RP1, DGKD, MSANTD2, BLTP1, ELF4, TIGIT, CRB1, FBLN2, OR5P2, TMPRSS13, FLG2, NAIP, KRTAP4-5, IRS4, CTSS, KLLN, LAMA1, HRNR, CRACDL, DENND5B, GSTM1, ALOXE3, MAGEB16, DAB2IP, PHF3, NUDT9, OR7G3, NEDD1, FAM186A, ARHGAP9, SLC35H1, TMEM156, COL11A1, TRIM29, FRYL, SMARCA5, TNR, ZC3H12C, HUWE1, NFE2, NPTX1, DCP2, PADI1, PFN2, ADGRG4, CABIN1, MKNK2, GPR26, BICRAL, ICE1, FAM194C, SREK1, MIDEAS, C19orf25, AGER, SNTG2, ELFN1, MAP1A, DNM3, ABHD8, CSF3R, RHBDL2, FMN2, HSD17B4, RPTN, PARP16, ADAM22, REXO4, TP53, NASP, RYR1, PLEKHG2, STX4, SLC25A4, NAXE, SYT6, BCLAF1, TMPRSS12, ANKRD9, PRPF3, LUC7L3, RYR3, SLC1A6, LUZP1, GRIN2A, CHID1, TCHH, SH3RF2
Column: 41467_2018_7406_MOESM4_ESM.xlsx-mouse_3_-_lung_1-Gene
Caption: Supplementary Data 2

Genes (129): DAB2IP, NFE2, CDH20, SLC1A6, FAM186A, AGFG2, CDK8, MKNK2, BCLAF1, LUZP1, DENND5B, SREK1, ZXDB, MYT1, CNBD1, ADGRV1, CHID1, AKAP9, RP1, PPP2R3A, MSANTD2, TCHH, TMPRSS12, SEC14L4, ARRDC4, LAMA1, NAIP, PARP16, SNTG2, NFE2L1, FBLN2, GSTM1, PHF3, CRACDL, COL11A1, GRIN2A, ZC3H12C, KRTAP4-5, BBS1, COQ8A, REXO4, TIGIT, ELF4, NTRK1, MYL12A, ALOXE3, STX4, PREX2, OR5P2, IGDCC3, SH3BP4, CEP78, CDH11, ELFN1, PADI1, RHBDL2, N4BP2L2, RAD50, LRRIQ1, PLEKHG2, GPR26, CTSS, ICE1, OR51M1, CHD4, ARHGAP9, HYDIN, PPID, KLHL40, DNM3, CABIN1, MAGEB16, CACNA1B, MAML1, KLLN, GYS2, FLG2, UROD, FAM194C, C19orf25, GNPDA2, SYT6, ZXDA, SMARCA5, BCOR, ADAM22, RPTN, C6orf141, CSMD1, POGLUT1, MYO3B, NUDT9, HUWE1, HSD17B4, SPTB, FRYL, LUC7L3, TMEM156, PFN2, NPTX1, SRP19, PKD2L1, TAS2R14, BICRA, FMN2, OR7G3, SLC35H1, IRS4, ANKRD9, CSF3R, RYR3, PIGB, DACT2, ARID3A, HRNR, GRID2IP, NEO1, SH3RF2, PRPF3, DMBX1, DCP2, POMGNT1, DGKD, SLC25A4, TDRD15, ANK2, AGER, ATP8B2, TP53
Column: 41467_2018_7406_MOESM4_ESM.xlsx-mouse_3_-_lung_2-Gene
Caption: Supplementary Data 2

Genes (129): TENM4, GRID2IP, FAM186A, HUWE1, UST, ADGRV1, AGFG2, SPTBN5, TMEM156, MYT1, AHNAK2, CRIM1, SDK1, KLLN, FRYL, PHF3, TIGIT, SPTB, GUCY2C, AGAP5, MKNK2, SLCO3A1, POGLUT1, OR51M1, CSMD1, OSBPL1A, RHBDL2, DISP3, DGKZ, TP53, CHD1L, TAS2R14, AXDND1, ALOXE3, ACSBG1, NAV3, SLC1A6, ADORA2B, MAML1, DCP2, CHD6, PAPPA, C6orf141, CRACDL, MYL12A, GORAB, NEO1, NPR3, AGER, DNM3, COQ8A, TPCN2, DENND5B, PDE3A, DMBX1, NUDT9, PFN2, RAD50, NFE2L1, AP1B1, SH3RF2, NPTX1, HRNR, LRRIQ1, ARRDC4, TMC2, TMEM217, KRTAP4-5, ZXDB, SREK1, FMN2, GSTM1, SLC8B1, RPTN, TDRD15, NFE2, LMO7, CHID1, NAIP, TPST1, GPR26, ELF4, COL11A1, LUC7L3, REXO4, ADGRB2, IRS4, RYR3, ANK2, B3GNT5, ARID3A, CABIN1, SHC1, RP1, PADI1, C19orf25, ZC3H12C, MYO3B, SH3BP4, HYDIN, TCEANC2, STX4, MAGEB16, ELFN1, FAM194C, GRIN2A, FLG2, POF1B, MMP24, ATP8B2, ADAM22, MSANTD2, ZSWIM6, BCOR, SLC25A4, IGDCC3, SYT6, NODAL, MIER1, POGZ, BBS10, TCHH, FLG, OR7G3, ZXDA, ANKRD9, CTSS, PWWP3B, BCLAF1
Column: 41467_2018_7406_MOESM4_ESM.xlsx-mouse_2_-_MFP-Gene
Caption: Supplementary Data 2

Genes (119): HRNR, CHID1, ARID3A, OR7G3, MYO3B, FAM186A, ELF4, PLEKHG2, MYL12A, ZC3H12C, SLC25A4, RP1, COQ8A, GSTM1, TMEM132B, BCOR, POGLUT1, CACNA1B, SH3RF2, LUZP1, DISP3, MAGEB16, NASP, RGS6, CSMD1, FMN2, STX4, CTSS, LRRFIP2, ADGRV1, CDH11, ZXDA, IRS4, GPR26, CHD4, ARRDC4, CRACDL, C6orf141, MSANTD2, SREK1, RILPL1, IGDCC3, FAM194C, GRID2IP, ELFN1, PLEKHG5, BCLAF1, SNTG2, SLC17A4, TDRD15, OR51M1, SH3BP4, C19orf25, GPC4, PFN2, SLC1A6, PHF3, ALOXE3, CDK13, RAD50, DCP2, NEO1, ICE1, CSF3R, REXO4, ADAM22, CABIN1, ANKRD9, SPTB, LUC7L3, NAIP, ZNF177, ATP8B2, PPID, TIGIT, SYT6, ZSCAN5B, COL11A1, GRIN2A, FLG2, TMEM156, TAS2R14, MYT1, TP53, SETX, TCHH, MAML1, RYR3, LAMA1, HUWE1, SEC14L4, NEBL, FRYL, AGFG2, DENND5B, DNM3, NUDT9, RPTN, DAB2IP, NPTX1, KLLN, PARP16, KRTAP4-5, HYDIN, LRRIQ1, DMBX1, ANK2, MKNK2, NFE2, AKAP9, PRPF3, DGKD, CRB1, RHBDL2, HSD17B4, NFE2L1, AGER, PADI1, ZXDB
Column: 41467_2018_7406_MOESM4_ESM.xlsx-mouse_2_-_lung_1-Gene
Caption: Supplementary Data 2

Genes (127): NEO1, GSTM1, BCAN, TDRD15, ZXDB, CABIN1, PROX1, FLG2, ANKRD9, OR51M1, AGFG2, STX4, HSD17B4, CAPN3, OR7G3, MKNK2, SH3BP4, LUC7L3, SLC25A4, MAGEB16, C6orf141, GPR26, MYL12A, TP53, SH3RF2, NASP, DPYS, LRRIQ1, ABCC9, DGKD, ELF4, KRTAP4-5, TCHH, SEC14L4, DNM3, ZXDA, SYT6, CRB1, TOP6BL, ARRDC4, ARID3A, OR5P2, KLLN, LAMA1, NAIP, GRID2IP, COQ8A, PHGDH, DMBX1, ADAM22, DCP2, ELFN1, MYT1, ICE1, POGLUT1, DISP3, RP1, RAD50, COP1, NFE2, MAML1, FAM194C, INPP5J, SNTG2, TIGIT, CHD4, PHF3, HUWE1, CSMD1, ZSCAN5B, DGKI, CRACDL, DENND5B, NEDD1, TAS2R14, AGER, MEIS2, PFN2, FRYL, SREK1, GRIN2A, RYR3, HIC1, NUDT9, NOVA1, RILPL1, BCLAF1, CTSS, IRS4, REXO4, CDK8, CDH11, ATP8B2, HYDIN, SPTB, ARHGEF28, PLEKHG2, ANK3, C19orf25, IGDCC3, COL11A1, TMEM156, HRNR, SLC1A6, DAB2IP, GRIA4, MYO3B, CACNA1B, MSANTD2, NPTX1, CHID1, NUDT10, BCOR, PARP16, NFE2L1, RPTN, PRPF3, RHBDL2, FMN2, AGO2, ALOXE3, ADGRV1, LUZP1, PADI1, ANK2, PPID, ZC3H12C
Column: 41467_2018_7406_MOESM4_ESM.xlsx-mouse_2_-_lung_2-Gene
Caption: Supplementary Data 2

Genes (137): NPTX1, PHF3, LRP1B, BCHE, DISP3, OR51M1, MYT1, DENND5B, MYL12A, STX4, SEMA3G, BCOR, FLG2, SLC25A4, TCHH, SH3BP4, IGDCC3, DGKD, NEO1, MYO3B, GRID2IP, PPID, TIGIT, NFE2L1, CABIN1, SLC12A1, IRS4, CHD4, PSME4, C19orf25, TET1, HSD17B4, NFE2, ELF4, ICE1, MKNK2, SYDE1, SH3RF2, LRRIQ1, BCLAF1, RHBDL2, AGFG2, TMEM156, D2HGDH, NUDT9, SLC1A6, CDH11, RPTN, PLA2G3, ALPK2, DAB2IP, ARID3A, ZNF568, COL11A1, ANK2, DCP2, PLEKHG2, AGO2, CSF3R, FBXO22, DRC11, TAS2R14, FRYL, RYR3, PADI1, NEDD1, C6orf141, OR5P2, SPTB, ATP8B2, CHID1, ZC3H12C, ADAM22, SMARCA5, ZSCAN5A, RAD50, HYDIN, KIF11, GSTM1, HIVEP3, ARRDC4, ZXDA, MIDEAS, RILPL1, ZMYM2, ADGRV1, FMN2, COQ8A, TP53, SNTG2, PEX1, PFN2, REXO4, ALOXE3, ANKRD9, CRB1, TM4SF20, KLLN, PARP16, SORCS3, MSANTD2, GPR26, LUZP1, HUWE1, ELFN1, SREK1, AGER, KRTAP4-5, NAIP, LAMA1, ZXDB, SEC14L4, TDRD15, GRIN2A, TRIM29, CTSS, FBXO46, PRPF3, FAM194C, DNM3, MAML1, CD44, DMBX1, RP1, HRNR, CRACDL, HPCAL1, SYT6, HBA1, LUC7L3, CDK8, OR7G3, POGLUT1, GPATCH8, MAGEB16, CSMD1, LRP6
Column: 41467_2018_7406_MOESM4_ESM.xlsx-mouse_2_-_lung_3-Gene
Caption: Supplementary Data 2

Genes (132): CRACDL, CHD1L, TIGIT, HYDIN, SYT6, SLCO3A1, ANK2, BBS10, HUWE1, NEO1, PADI1, ALOXE3, TMC2, PAPPA, TAS2R14, SLC8B1, B3GNT5, C19orf25, IRS4, ELFN1, AGER, IGDCC3, CRIM1, SH3BP4, TDRD15, NUDT10, SH3RF2, ZC3H12C, NPTX1, BCLAF1, NELFA, SDK1, MAML1, UBE4B, DISP3, AGFG2, NUDT9, GUCY2C, SLC1A6, PDE3A, COQ8A, TP53, POGZ, ARRDC4, PRPF3, SLC25A4, NFE2, REXO4, ZXDB, OR51M1, TENM4, ICE1, FAM186A, CHID1, PHF3, TPCN2, MSANTD2, HRNR, SHC1, ADGRB2, ZSWIM6, VIL1, MYO3B, CTSS, FMN2, SPTB, ELF4, GRIN2A, SREK1, SNTG2, FRYL, PFN2, SLC22A12, STX4, MYT1, TCEANC2, KRTAP4-5, ATP8B2, SEC14L4, NAV3, DNM3, LUC7L3, LMO7, TCHH, FLG, GORAB, MAGEB16, FLG2, POGLUT1, GPR26, DCP2, DENND5B, ARID3A, C6orf141, ADORA2B, NPR3, ANKRD9, LRRIQ1, AXDND1, RAD50, MMP24, AGAP5, RPTN, MKNK2, TAS2R19, ZXDA, KLLN, RYR3, TMEM217, CABIN1, NAIP, OR52K1, PWWP3B, GSTM1, COL11A1, TMEM156, RP1, SPTBN5, MYL12A, NFE2L1, FAM194C, LAMA1, ADAM22, TPST1, GRID2IP, BCOR, RHBDL2, OR7G3, ADGRV1, DMBX1, DGKZ, POF1B
Column: 41467_2018_7406_MOESM4_ESM.xlsx-mouse_1_-_MFP-Gene
Caption: Supplementary Data 2

Genes (196): TUBA1B, ARID4B, YLPM1, HUWE1, AGFG2, VPS13D, RPTN, HNRNPR, CSMD1, RCOR3, ELF4, NUDT9, RYR3, DPF3, PFN2, GRIN2A, CCSER2, KDM6A, KDM3B, FAM194C, ADAM22, CHD6, POGLUT1, NPTX1, MYL6, SH3RF2, PKD2L1, USP34, OR51M1, KLLN, PAPPA, NAIP, LAMA1, SHISAL2A, BRINP3, COP1, ADRA1B, CASZ1, SYT6, MAML1, SLC12A1, TAS2R14, DCP2, TP53, GRID2IP, FRYL, ZMYND8, CDH11, ZXDA, GRIA4, BTBD7, PROX1, DACT2, DENND5B, AMBRA1, MYT1, ZC3H12C, SREK1, NCOR1, RHBDL2, SHH, CRACDL, TGFB3, BRD1, PTEN, HAPSTR1, HYDIN, RP1, AGER, LUZP1, OR5P2, TRIM29, HECTD1, PPID, ARRDC4, SLC25A4, DAB2IP, SF1, TNRC6A, KRTAP4-5, CDK8, PPP1R10, DMBX1, CHD4, DGKD, ARID3A, ANK1, CABIN1, PHF12, DYNC1I1, CSF3R, OR52E6, SZRD1, MYO3B, LIFR, HMGB2, NCOA6, NFE2, VPS52, NLRP1, SEH1L, GPR26, SEC14L4, MSL1, NFIB, SORCS1, MKNK2, PLEKHG2, TIGIT, ATP8B2, ZFYVE9, C19orf25, ARHGEF28, ATXN7L2, SCARB2, FMN2, PRPF3, SNTG2, PARP16, ANK2, CHID1, NEO1, SMARCA5, TDRD15, CTSS, ALOXE3, MYL12A, TNR, DHDDS, ZXDB, BCOR, NSD1, WTAP, ANKRD35, MED13, ABCC9, HRNR, COQ8A, SLC1A6, ELFN1, TMEM156, HPCAL1, STX4, SPTB, GSTM1, MBP, PRLHR, CELF2, NEDD1, LUC7L3, BCLAF1, SRPRA, C6orf141, MYO9B, RAD50, IRS4, OR2W3, PHF3, UBR1, KDM6B, HSD17B4, NRN1, FLG2, OR7G3, ACAD8, DISP3, NALF2, ICE1, RNF103, FBXO38, KLF11, CDAN1, ANKRD9, MAGEB16, TENT2, SH3BP4, LRRIQ1, DPYD, KAT6B, ADGRV1, TCHH, NASP, ZFP91, TM4SF20, FHL1, HNRNPH2, ZFHX3, COL11A1, PADI1, IGDCC3, ARCN1, MSANTD2, DNM3, HSF4, NFE2L1, REXO4
Column: 41467_2018_7406_MOESM4_ESM.xlsx-mouse_1_-_lung-Gene
Caption: Supplementary Data 2

Paper: PMC6265294
